Paper: PMC10182086
Gene lists read by software from the paper's tables and supplementary files (Rummagene). Names were converted to human gene symbols, whatever the organism studied; row order is not kept.

Column: 41467_2023_38376_MOESM3_ESM.xlsx-Figure_2-Unnamed_3
Genes (39): SPOCK3, CAPG, S100A6, DUS3L, ELOB, JMJD7, OPA3, SMOC1, WIPF2, IRGQ, THY1, WLS, PRDX1, PHLDA2, ICAM1, KRT7, GSTO1, PLCD3, RTN4, HMOX2, GFAP, EGFR, ADPGK, LMAN2, HGS, CENPU, FSD1, PDK2, CPLX1, UQCRH, MT3, DCAKD, SDC2, RBM4, GPNMB, NET1, KRT8, CMBL, HSPB1

Column: 41467_2023_38376_MOESM3_ESM.xlsx-Figure_4a-Unnamed_0
Genes (2036): POTEE, GSTM1, SYPL1, NDRG3, SMAP2, VPS51, NCS1, PPM1E, VCAN, SRR, ATP6V0C, ARF1, JAM3, TECR, VAC14, CADM1, LIMS1, OPTN, GLRX3, SUMO2, CDC5L, SRSF4, KCNA3, H2AX, TIPRL, MYL9, WASF1, PPP1R12B, PICK1, FNBP1, ATXN10, RAB3C, APOD, ATG7, SH2B1, COPS4, PCDH1, CISD2, RHOT1, FCSK, CUL4B, MYL1, BMPR2, DTNA, CD151, NEDD8, ITSN2, MBP, PRDX5, CUL3, H2AZ2, PEX14, VPS11, THY1, UBE2K, DDAH1, AHCY, TPM1, ARF6, RAB6D, SMPD1, BASP1, CDK6, HNRNPL, ACACA, ERH, NUDT21, AGFG2, ARL8B, CLDN1, FHL1, ATG9A, RBKS, ARL6IP5, ITCH, COPG2, ERP29, COPS6, S100B, PAK1, ROGDI, CPNE6, ICAM1, SYT7, CYP21A2, FSD1L, PGP, ARMC1, VAMP1, MYO5C, RBM39, AIP, TPR, IDH3G, NBEA, RBP1, BNIP2, ATG3, PRDX2, VDAC2, KRT82, APBB1, CALD1, STRAP, TFRC, MLEC, TMX4, WDFY1, VPS52, CD9, PGBD5, NDRG4, SACS, FGF14, PCCA, EIF3K, SF3B1, DUS3L, RAB3B, PFDN1, TTC1, UTS2, UBXN6, EPHA7, TTC7B, KRT8, REEP1, AP3B1, GRIK5, CLU, PEX1, SCRN1, CSPG5, SCN2B, GRM5, MT1H, NCK2, AQP4, MAVS, EIF3B, FBXO41, FMNL2, DGKB, AMPD3, ITPKB, TMX1, LAT2, DCTN6, MYADM, EHD3, SLC1A4, COQ7, ABCE1, SCP2, CYCS, SULT4A1, RRAS2, RAB4B, NEBL, GNAI2, RDH14, AGL, KIAA1217, WASL, SRSF2, SPAG9, DHX15, ACTN4, ECI2, BMP2K, RIC8A, CRYM, ULK3, MINK1, GATM, IFIT3, VBP1, NEFL, SFPQ, RAB13, ILF3, TMOD2, CPSF4, CTBP2, AP1M2, BAG6, TIMM13, EIF3M, LIN7B, HTT, ITSN1, BAX, KIF3B, EIF3D, ARMC8, PPP6R2, SYN1, FKBP3, GRIK4, PLCB1, BIN2, ANXA7, DKC1, FN1, RAB41, NDEL1, IPO7, GSTM5, UBE2Z, RAB14, ENPP6, ADH6, SERPINA3, TLN1, PAK3, PELO, HECW2, DIP2B, ATP6V0A1, HSDL2, ATP5PO, HNRNPF, RAB21, ISCU, ADAP1, SPOCK3, MARK3, AGAP3, EEF1D, CALU, EEF2, NQO1, TXNRD2, ADPGK, ANXA5, PRRT2, CCN6, CADM2, G6PD, SV2A, KALRN, XPO7, BNIP3, PGAM2, CLIP1, ARL3, SGTA, CSRP2, BRSK2, ZMPSTE24, DGKG, TIMM50, C1QBP, TJP2, MYEF2, NET1, LYRM9, PRDX1, NUMA1, STT3A, PGM1, WNK2, BDH2, SRSF5, XRCC5, VPS4B, NRBP2, TF, CAV1, LUM, ACAD8, UBL3, GSPT2, PSMD7, RHOQ, PSMD5, EHD4, PPP4C, DDX5, RGS11, ESYT2, SBDS, NUDT5, HK2, MRS2, PYGM, ISYNA1, VAT1, COA3, RPAP1, APOB, NUP93, HMOX2, NIT2, P2RX7, MECP2, MFGE8, UCHL1, POTEI, SKIC2, HACD3, NLK, ETFB, STAM, SEPTIN3, DHX36, RAB5B, BCR, FUBP3, KIFAP3, GGT5, GSTP1, ILK, CYB5B, ACADS, ELAVL1, FAIM2, MTARC2, EMC3, HBD, ADCY9, IVD, PRDX3, PTPRE, HM13, CMC1, HSPA9, PI16, RPN1, CNN1, PDE12, RAC2, ATG4B, GANAB, RBP2, ARL2, RRAGA, AIF1L, WDR44, CUL5, PAK2, RPS4X, SYT2, TLN2, WDR13, ARPC4, RGS7, PPM1F, TPM4, SCN2A, RAB1B, NAMPT, LGI3, RAP1A, PSD3, TSN, FOLH1, LSP1, LPP, OMG, KYAT3, COQ9, SDSL, SFXN5, NUCKS1, ELMO1, AP2M1, KIF3C, PFDN6, HBG1, AAK1, ZFR, NRCAM, SLC44A2, SRRT, BCAP31, PGAM1, VAMP3, FGR, GCSH, EIF3I, CELF2, ATP6V1D, SNX2, MATR3, QDPR, GTF2I, HDAC6, ANXA4, RALYL, RAB23, AP1S2, NAGA, HIP1, ACTC1, PFDN4, CREG1, IDI1, L1CAM, DGKQ, ACSS3, CELF4, CBX3, BID, DDX17, KIF2B, DAPK1, AMD1, GPNMB, ATP5PD, TWF1, CIRBP, C1S, MT1X, SPHK2, CDS2, ACTG1, BCAM, RAP1B, GAK, CENPU, DDX1, PRR36, SLIRP, MYOF, AP1S1, ACAT1, PUDP, NEFM, AP2A1, MAPT, WDR1, APC, SRSF1, AP1B1, POTEJ, RTCA, EMD, ACTN2, JMJD7, AIMP1, SYNC, LDHAL6A, RAB3A, PRAF2, PSMD4, EPHA4, KIF2A, RBBP7, SLC12A7, DCXR, MTX1, COPS7B, PRPF19, TRIO, SYNJ2, CYB5A, RRAGD, TMED7, RALA, G3BP2, PTK2, PDCD6, SYNJ1, VAPB, LAMA2, FBXO21, RSU1, CETN2, GNAQ, PCSK2, PTGR3, VAMP2, APEX1, STRN, GNL1, ITPR2, RAB7A, UVRAG, UBE2M, RTCB, BRSK1, NCAM1, KPRP, PLCL2, ALYREF, SYNPO, FLNA, ECI1, PRELP, ADH5, GNA13, TIMM10, SIAE, GREM1, STON2, MYH10, ARRB1, PABPC4, SP100, CLYBL, MT-CO3, HKDC1, CLSTN1, TRPV2, RENBP, EHBP1, KRT35, FSCN1, CHMP6, COPE, ABL2, PPP1R2, AP2A2, UQCR11, NTM, TPM3, LAMP5, KCNA1, PIR, EHD1, BIN1, NCAM2, EPN3, KANK2, NINJ2, VWF, PLIN4, SNTA1, NUMBL, NEGR1, MLC1, MTCH2, CPT2, VPS18, RABL6, ATCAY, PAIP1, VTA1, DDI2, COPB1, NUDT4, PHGDH, SNX6, MROH1, NMT2, EGFR, HADHB, KIT, GSX1, CDV3, EVL, RUFY3, CDC42BPB, MTOR, NT5C3A, ELN, ATP6AP2, RAB15, FSD1, APBA1, NME1, REPS2, MTAP, FGF1, LDHA, LGI4, EIF3A, TONSL, HNRNPD, MAP1A, KRT37, SDHA, LONP2, PLEC, ANK1, SNX12, ATP5ME, TTC38, TRDN, TGM3, CNDP1, LMNB1, ABCF1, SGTB, DAG1, FBXO2, TSC2, PON2, DHRS7, LRRC1, FAS, VPS45, RYR1, PDIA3, TNXB, GRB2, BOLA2, RAB6B, UCHL5, ENO1, DHX30, CDK5, KCNA6, SUPT20H, BCAT2, TANC2, LYRM7, PTGES2, NIT1, CISD1, PLD3, SACM1L, PSMD8, GSTM4, HMGB1, ABR, STIP1, LMO7, GFRA2, CAP2, PKP4, CCDC88A, NUDC, LETM1, GNA14, ETHE1, SYT1, PTK2B, UFC1, ACYP1, APOA4, FXYD1, LYNX1, MTMR1, VPS39, RDH11, WDR48, SIK3, NTRK2, IGK, SFXN3, PANK4, KCMF1, RAB25, SCN5A, ACOT2, HDHD2, RPEL1, SAA2, FBXO3, PPOX, PI4KA, SV2B, MT1E, CCT6A, CPNE7, NELL2, CISD3, AP2B1, EIPR1, FGF2, EFNB3, NAGK, CAPZB, DDOST, SPART, SCN1A, NCOA7, DSG1, PRRT1, AP2S1, PNPO, CADM3, ERVMER34-1, MFN2, LSM7, ATAD1, SCYL1, PTN, PDCD5, SEPTIN6, PIN1, GPC4, JPH1, TMOD1, MT-CYB, MADD, PLCD3, PLIN3, CLINT1, EPHB2, TIMP3, LRRK1, HOOK1, IRAG1, KIF5A, PGAM4, SNRPD3, CRKL, MT1F, SORBS3, ABCA8, COX6C, SCN7A, DOCK5, GNAI1, NACA, PCNP, NCALD, PSMA8, APLP1, NDRG1, UQCRC2, CD59, NLGN1, PTPA, STX17, CPNE4, CD47, DMWD, RAB35, SART3, AGO4, HK3, ALDOA, TMA7, RAP1GDS1, FBN2, MFF, RIDA, SEPTIN8, HEBP2, CHDH, HBZ, KCNA4, CHP1, RAB1A, HERC4, ACOT9, PTH2, CDKL5, LSM4, SLC24A2, RDH13, RAN, COQ6, RRBP1, HBE1, PUF60, CSE1L, CKAP5, DMD, CCAR2, CAND1, APLP2, CNN2, HDGF, CPNE3, STOM, CAND2, TOMM40, RBBP4, PCBP1, UGT8, GAS7, SRSF3, GPC1, VPS28, CLPB, LYRM4, JCHAIN, MYO5B, IPO9, CSN2, ENAH, CPSF6, SEPTIN4, ERP44, MBOAT7, TSR2, ISCA1, MAP1S, PLPP3, RAB8A, MTM1, RAB6A, LRIG1, NMT1, CNTFR, LRBA, CZIB, UFD1, PAFAH1B1, ERI3, KCND2, SNX5, TMED9, HSPB8, THEM6, ERMP1, DECR1, XPOT, BZW1, DDX3Y, BCAT1, SCN3A, GPHN, FMNL3, SRC, CTBP1, SNX3, NUDT3, CPT1A, DENR, FLNC, SAFB, HTRA1, PTPRS, RALB, SF3A3, PRMT1, UBE4A, FBLN1, BAG3, PSD, TOMM20, ACLY, IFIT1, UQCR10, AP1M1, SUOX, ORM1, LCMT1, LYN, EXOC4, SLIT2, C1QB, UBR4, UBA6, BCAS3, SAMM50, KLK6, NDRG2, MRTFB, OLFM1, FHIT, PAXX, HMGB2, CDK9, GSK3A, PTPRD, TNPO1, HNMT, COX5B, KLC4, COX7C, SULT1A2, SCFD1, SCO2, WWOX, IDH3A, OXSR1, PPME1, DCTN3, COPG1, REPS1, STMN2, FAF1, WDR47, ARL1, ASAH1, SNRPD2, SAR1B, GRIA3, CRYAB, MTX3, CMC2, RAB5A, CLIP2, GID8, RBM14, ISOC1, NSF, USP9Y, RAB43, ADRM1, RAB9A, SUSD2, COASY, WBP2, RP2, SEPTIN7, SEPTIN9, CD14, ANXA3, PCBP2, GGT7, TIMM44, AP3B2, DHX9, SGSM1, ALDH18A1, STUB1, RAB2B, SLC25A6, GDE1, MYL6B, GLTP, TBCC, AMER2, MARK4, DDHD2, OGA, SNTB1, LRP1, TNIK, GMFG, TIMM29, NLGN2, PRDX6, SNAP91, CSN3, FABP5, CD81, PPP2R1A, PDE1B, PLIN1, ATP9A, BROX, FAF2, RO60, SRSF9, KIF5B, RBX1, RAB8B, OPCML, STRBP, FAAH, CD109, RMND1, HSD17B10, STAM2, RGS14, EXOC8, KRT7, MAP6, UQCRQ, HAGH, KDSR, GNA12, SCAI, SNX1, NME2, PFDN5, STX1A, APOE, OGT, SIRPG, TPT1, NDE1, TKT, NPNT, CPNE8, CERS1, NTRK3, SPAG1, YKT6, HNRNPM, GRIN1, APOA1, GRM2, HYI, AVL9, FABP4, LMNA, TNS2, NPTX1, MYO1E, H2AC25, CORO7, DDX6, PSMD1, PPIF, ARF5, HDHD3, GGA1, CDC42, SKP1, PDK3, MECR, MVP, SVIP, CD46, FIS1, VDAC1, GPD1L, WFS1, TFG, HNRNPR, LRRC7, KRT83, ARL6, ENSA, LCK, MPC1, ITIH4, GCC1, LZIC, GSTK1, DLG4, AGO2, CAPG, CARM1, DPP3, EEF1G, NCAN, C1QC, GAA, ACOX1, GLIPR2, NEFH, IPO5, PCBP3, PPIA, CPNE1, PTGDS, DCUN1D2, SPON1, KIF1A, SCRN2, CLVS1, RAB30, SIX5, SLC25A10, ROCK1, CLIC1, TRA2A, TMOD3, MOB1A, CUL4A, HIP1R, TMLHE, DCPH1, PTGR1, APOH, MICOS13, NCDN, FXYD7, NOS1, AKAP1, GNAO1, NFASC, ATP5MG, TSFM, EIF3F, PARP1, GSTO1, SF3A1, OGFR, CD44, RBMX, ITPKA, TXNRD1, CHCHD4, EMC1, PTBP1, PLLP, CD40LG, EIF1, AP1G1, GGH, PURB, DBNL, GPX1, COPZ1, FGF12, VSX2, NOP58, FABP7, KIF1B, AIFM1, VPS29, PPM1B, CADM4, PRPS2, EFHD2, TRNT1, KIF3A, CD99, GGCT, OXSM, HEBP1, S1PR5, RUFY1, ERAP1, RAB3D, CMBL, HMGN2, DOCK4, EWSR1, NONO, NUMB, PEPD, CBR3, PPID, ADD2, APEH, PGM2, DDTL, THYN1, UQCRB, FXYD6, BPNT1, ACBD7, PLD2, CELF5, ADAR, NACA2, TNS3, EPHB1, AGO3, TACO1, UBXN1, MT-ATP6, PYM1, RFTN1, PJA2, EFR3B, CD5L, SNX4, RAB34, OSTF1, GPRIN3, AKAP5, AGK, GRIA1, ARL8A, BLMH, SYN3, PRRT3, RCN2, HYOU1, GSTT2, ABCD3, RFTN2, LMNB2, PURA, TRA2B, MGLL, TSC1, MTPN, AMBP, TPPP3, MMS19, ITPK1, PRPS1, MT1G, PDE1A, LARP1, PSME1, PXK, MYO5A, PCSK1, POTEF, CNTN2, ADK, DHCR7, SRPK2, WIPF2, PDXK, SET, SLK, ECH1, TWF2, MTCL1, PRKAG2, SERPINA1, TRIM2, CD38, RRAS, RRAGB, RAB12, UFM1, MAL2, CRP, PSMD3, RALY, CHGB, OLA1, AGO1, CRYL1, EXOC3, PLCB2, PGS1, TXLNA, KCND3, SDHB, SRPRB, KIFC1, COQ8A, HNRNPK, PPTC7, ANXA1, PSME2, GRIA2, NCKAP1, SPTBN1, MTCL3, SCN4A, CKLF, SMYD5, DNPH1, LAMA4, STX12, TYRP1, SMC1A, MGST3, PDIA4, ISG15, FXR1, ELP3, RBM8A, APOL2, NCEH1, HCN1, RCN1, CALB2, PPM1A, HUWE1, SBSN, CSRP1, IRGQ, UBA5, KPNB1, KCNQ2, P4HB, GALK1, STMN4, DCX, CD82, DNPEP, DPP10, ELOC, ATOX1, DAAM2, HACL2, VAPA, DOC2A, CALM2, SRP68, FNTA, HINT2, LAMA5, PLCL1, CPVL, COPB2, BZW2, NUTF2, RMDN3, GAMT, SUMO3, SCN8A, RYR3, MPDZ, MAT2B, UQCRH, COX5A, SF3B2, DLG2, MYLK, DCD, PPP1CA, PACS2, PLCG1, MEAK7, CETN1, SLC30A3, MARK2, C6orf58, OTUB1, ERO1A, APMAP, OAT, TPD52L2, NRDC, ACTN3, PYGL, BSN, CALB1, NID1, MCAM, PLCD1, ITPA, TXNL1, MGST1, WASF3, COPS8, HPRT1, FOLR2, KRT38, MT3, MAP1B, USO1, ALCAM, USP9X, BRAF, KIF1C, DNM2, DLG1, CALR, MPI, FUBP1, SSBP1, MCTS1, EPHA5, LAMC3, OPA3, STX6, STX7, MCCC2, GRN, CCAR1, TGM2, KHSRP, AP3D1, NPTXR, RHOA, TBCA, SLC30A9, RHEB, PHPT1, PTPRN, CDC42EP1, TTC17, TRAP1, HCN2, COA6, COPA, HSPB1, PGM3, FKBP8, BTAF1, RBBP9, FRY, ARPC2, NPC1, PDK2, AIMP2, PNPT1, MTSS2, HADHA, LAMC1, TMCO1, TIAM2, SYAP1, ASPH, IST1, FARP1, RAB9B, H1-0, AMPD2, RELCH, UPF1, XPO1, EFHD1, EEFSEC, PDP1, GRM1, MAST3, MPV17, CDK15, CCNY, FLII, COX7B, HAX1, PPP6R3, STAT1, EEF1B2, UCHL3, PREP, FLOT2, ANXA11, CAMKV, EPN2, KCND1, BUB3, EXOG, SH2B3, LGI1, STX4, NGEF, S1PR1, FUS, CFHR1, TAOK1, SLC14A1, COQ5, MYH9, SNPH, PPP1R12A, ABCF2, ACSL3, CELF1, APOBEC3H, UBC, GRM4, TMX3, DAAM1, ACYP2, DCLK2, TUFM, H1-10, WIPI2, EPHB6, COMT, SYT12, LDHAL6B, STAT3, ANXA2, CDC37, HMGCL, CNTN1, PECAM1, VDAC3, SMAP1, ARFGEF1, ACAD9, DGKI, PEX5, PTGR2, EXOC2, PSMD6, RPL14, IGLL1, NBAS, DTD1, SRP54, FBN1, LMAN2, SCN9A, PTMA, TPD52, SNRPD1, RYR2, SAR1A, CD63, IGSF8, RHOG, GMDS, KRT84, PTPRA, OPA1, FKBP2, SULT1A1, MCCC1, GMPR, TRIM28, KRT85, GSTM3, ACTA1, SPCS2, KRT34, MTDH, MCU, PLCB3, MPP3, ABCA2, PSMD9, ANO6, DTNB, CAB39, ADAM9, ARL15, ANLN, UBR3, PYGB, TPD52L1, CBARP, SBF1, RIPK2, CLCN6, TESC, SRP72, NCLN, HDAC4, TRIM3, GCN1, U2AF2, EPHA3, EIF3C, RAB18, HINT3, MRI1, GPC5, EXOC1, GCDH, FLOT1, MYH11, PSIP1, PZP, PEBP1, ARFGEF2, ALG2, RAP2C, PALM, CPLX1, KLC2, SIRPA, QKI, VPS35, DDB1, GSTM2, FYN, HBS1L, NPTN, IDE, WDFY3, HSDL1, ITPR1, APOO, KRT81, MANF, SAA1, SH2D5, RTN4, MTCH1, MESD, ALDH2, TOMM34, LIN7A, VGF, GNAS, ABI1, MPP2, ANXA6, NPC2, MYLK2, DHRS4, CUL1, GIT2, CRK, CHID1, CBR1, PARK7, WDR37, ARCN1, CENPV, CPNE2, SUPT5H, STMN1, LSM3, RGN, ACOT1, AKT1, EEF1A1, LASP1, GNAT2, ACTN1, PPIB, MRC2, EDIL3, CBL, MPC2, MAP4, CILK1, IDH3B, PPP1R3A, HCK, CAPS2, ABCB8, CNN3, RHOB, VPS16, FLNB, AIDA, TAP2, DMXL1, DLG3, DIP2C, MAG, PHLDA2, RTRAF, CLIC4, HK1, ATP5PF, ADA, KRT86, PTPRF, DPYS, PODXL, S100A6, HBG2, SEC62, LACTB, LAMP1, ALDOC, GSK3B, XRCC6, TMED2, PPIL1, OGDHL, CAP1, DSC1, EEA1, MYL3, FMN2, TBCE, GSTT1, CDH11, CBR4, APOC3, SURF4, LDHC, KLC1, BCAP29, FKBP4, AP3M2, HACE1, EDEM1, DFFA, NPDC1, DCN, CDK16, HIBCH, CKAP4, INF2, HGS, ATP6V1F, RTN1, MAIP1, STUM, TXNRD3, PRDX4, SKIC3, RAP2B, ADCY6, ISOC2, ICAM5, PSPC1, IAH1, SEPTIN1, SAE1, PARVA, CDK12, PABPC1, FAHD1, VPS4A, PSMF1, GLOD4, HPCA, CNBP, PHB1, ZYX, MOXD1, GBA2, PTBP2, PSMD2, TPP1, MOB4, MLF2, RGS6, SYK, DNM1L, RAP2A, TKFC, ELOB, STMN3, TUSC2, DMXL2, PEX5L, RASAL2, RASA1, MAPK8IP3, UBE2O, NPM1, TPRG1L, ABI2, SERPINF1, CSNK2B, CNDP2, FN3K, LSAMP, PCDH7, UQCC2, EDF1, EIF3L, CSDC2, AGAP1, NF1, WDR17, RAB37, OXR1, TOM1, DCTN5, SPRY4, IGBP1, DDAH2, PALLD, WDR7, GOLT1B, KIF5C, CDIP1, DCLK1, LY6H, GBF1, PBDC1, PRKDC, OSBP, CHMP3, ASPA, ROCK2, ACOT7, MYG1, PPP5C, CCDC6, CPNE5, PIN4, MYDGF, KCNA5, EPS15, GNAT3, RHOC, PLP2, SFXN1, PPP1CB, STK24, GRIA4, ENPP4, PANK2, RPE, ABCB6, GALC, UBA3, PPT1, RACK1, AHSA1, KCTD8, ACY1, EHD2, GMPR2, BAG5, CDIPT, UBL4A, MSH2, APOA2, CSDE1, DPP7, JAM2, ADD1, N4BP3, MT1M, RUFY2, GNAZ, YPEL4, EIF3H, PFDN2, RPTOR, AMPH, PCP4, C4BPA, PDE1C, COTL1, VWA8, HDDC2, NEDD4, PDPK1, PACS1, SQOR, TAF15, SYBU, NID2, FGFR3, MYO6, AGFG1, AQP1, WDR91, MPC1L, PMPCB, SUN2, UBA1, EIF3J, CRIP2, KTN1, PKP2, SGIP1, GPD2, ACADM, SND1, NENF, LIN7C, DDX3X, EVI5L, AMY2B, MTX2, TPPP, DUT, SCO1, MMAB, ANK3, FDPS, GRIK2, DGKZ, PEF1, HBB, BLVRB, MTARC1, ASAP2, AP3M1, ABCD2, PALM2AKAP2, MX1, ZW10, ALDOB, VPS50, EFEMP1, THRB, CDK17, LDHB, SCG2, EIF3E, IMPA1, MYH14, VPS53, H2AJ, EPPK1, HNRNPC, HEXB, NAA15, GPX4, GMPPA, PREX1, CLVS2, NRN1, VAT1L, FCGBP, MARK1, STK39, RAB10, ARPC3, DCTN1, AP3S1, PGAM5, TNPO2, RIMS1, CDK4, PEA15, DOCK9, ATP4A, SRSF7, PHF24, NQO2, ARPC5, HINT1, TIMM9, ELP2, ACSL1, COPS7A, AGAP2, SRP14, ARSA, CNPY2, SPTA1, STX1B, NTMT1, MOBP, CPLX2, RIMS3, DCTN4, RAB4A, MACF1, AGRN, XPNPEP1, CBLL1, PDIA6, TFAM, PA2G4, DOC2B, ILF2, GIPC1, TIGAR, U2SURP, RAB5C, PCLO, CDC42EP4, MON2, EPDR1, PPIH, HOOK3, UQCRC1, TNKS, WDR77, ACAA1, GPM6B, PCCB, MT-CO2, MYO1C, MOCS3, CPNE9, SDC2, ACSF3, CDK14, BCAS1, ESYT1, EXOC7, APBA2, ARF4, PDE2A, LAMB1, PABPC3, CFB, HNRNPU, PGK2, SRSF6, GNAI3, CUL2, ANK2, GNA11, DCUN1D1, RAC3, GRHPR, COPS5, CROCC, TOMM7, ASTN1, MOG, DIP2A, PRPS1L1, GFOD1, IFIT2, DLD, LPAR1, EPN1, SYN2, GNAL, NOVA2, NRBP1, CAAP1, PPM1H, EXOC5, UBE2N, IGL, KCNA2, WNK1, SFXN4, EIF1B, SRSF8, NUCB1, HMGN1, RTN3, JAK1, ACSL6, LAMP2, BDH1, ITIH2, GDAP1, GIT1, GRM3, SYT3, CEP41, CDK18, GYS1, SNX27, ELMO2, TPP2, VPS26C, SCG3, RAB2A, PAM16, TOP2B, POMC, SYNE1, GMPPB, VIPAS39, DCTN2, SYT5, RGS20, EVI2A, ALDH5A1, PRG4, TPM2, IGSF1, DOCK3, SUMO4, MTMR9, CLIC6, GLRX5, GMFB, GNB5, MYO1D, MX2, SOX10, NEO1, LHPP, GSDME, TBCD, SLC32A1, REEP2, SYT11, DKK3, SLC44A1, RAC1, PMVK, CARTPT, SLC25A27, DPP6, PADI2, GHDC, PHB2, SV2C, LAMB2, GFAP, SEPTIN5, REEP5, FMR1, RRAGC, MIF, EXPH5, SCD5, NFS1, F13A1, INSR, PRKRA, PGK1, UBXN4, FMOD, SYNPR, TTYH1, PTMS, THOP1, GPM6A, EXD2, TBCB, MYL6, WIPF3, ETFA
